Paper: PMC6095984
Source: Rummagene, which extracts columns of genes from supplementary tables. Genes are given as human symbols even where the study used another organism, and not in the table's order.

Column: fphys-09-01088.nxml--Genes
Caption: Table **1**  Mutated genes used to molecularly confirm BrSCACNA1C, CACNB2CACNA1C, CACNA2D1, CACNB2SCN5AKCNJ8ABCC9AKAP9, ANK2, KCNJ2, CASQ1, RYR2KCNH2, ANK2, SCN5A, RYR2CACNA1CSCN1B
Genes (5): ABCC9, CACNA1C, SCN5A, KCNJ8, SCN1B
